Paper: PMC5958806
Gene lists read by software from the paper's tables and supplementary files (Rummagene). Names were converted to human gene symbols, whatever the organism studied; row order is not kept.

Column: ol-15-06-9216.nxml--Gene_symbol; ol-15-06-9216.nxml--Unnamed_1
Caption: (HR, 2.22; 95% CI, 1.41–3.49; P<0.001) indicated reduced PPS rates in ER-positive breast cancer (**Table V**)  The association between E2Fs and post-progression survival for patients with breast cancer based on clinicopathological featuresGene symbolE2F1E2F2E2F3E2F4E2F5E2F6E2F7E2F8
Genes (8): E2F4 E2F8 E2F5 E2F7 E2F3 E2F1 E2F6 E2F2
